Source: Rummagene, which extracts columns of genes from supplementary tables. Genes are given as human symbols even where the study used another organism, and not in the table's order.

Genes (12): CDKN2A, MMP1, VEGFA, CHEK1, IL6, TP53, IGFBP3, ATM, MDM2, CDKN1A, SERPINE1, GAPDH
Column: ijms-25-12533.nxml-Table_1-Gene

Paper: PMC11641084
